Paper: PMC7568554
Source: Rummagene, which extracts columns of genes from supplementary tables. Genes are given as human symbols even where the study used another organism, and not in the table's order.

Column: 41467_2020_19080_MOESM7_ESM.xlsx-correction_factors_for_luminex-analyte
Genes (26): IL4 IL9 IL27 IL13 CXCL10 KITLG FGF2 IL2 TNF CCL5 LTA VEGFD HGF IL5 IL15 EGF IL22 BDNF IFNG IL31 IL10 IL17A LIF IL18 IL6 CCL2
